Paper: PMC3355937
Gene lists read by software from the paper's tables and supplementary files (Rummagene). Names were converted to human gene symbols, whatever the organism studied; row order is not kept.

Column: fendo-03-00001.nxml--Previous_name
Caption: GPCRs remain to be deorphanized (matched to their cognate endogenous ligand; Allen and Roth, 20**1**)  Low affinity GPCRs for metabolites and metabolic intermediatesGPR40GPR43GPR41GPR81GPR109AGPR109BTGR5GPR91
Genes (8): HCAR2, GPBAR1, FFAR1, FFAR2, HCAR1, SUCNR1, FFAR3, HCAR3
